Paper: PMC6092396
Source: Rummagene, which extracts columns of genes from supplementary tables. Genes are given as human symbols even where the study used another organism, and not in the table's order.

Column: 41398_2018_197_MOESM2_ESM.docx-2-Gene; 41398_2018_197_MOESM2_ESM.docx-3-Gene_symbol
Caption: forward strand provided by the hg19 assembly. These primers are listed in Supplementary Table **S1**  Supplementary Tables
Genes (10): ATP10A, CYFIP1, GABRA5, GABRB3, GABRG3, NIPA1, NIPA2, SNRPN, SNURF, UBE3A

Column: 41398_2018_197_MOESM2_ESM.docx-7-Gene
Caption: forward strand provided by the hg19 assembly. These primers are listed in Supplementary Table **S1**  Supplementary Tables
Genes (5): ATP10A, GABRB3, GABRG3, NIPA2, SNRPN
